Paper: PMC11354933
Gene lists read by software from the paper's tables and supplementary files (Rummagene). Names were converted to human gene symbols, whatever the organism studied; row order is not kept.

Column: ijms-25-08956.nxml-Table_2-Gene
Genes (33): VPS35L, CRACD, GALNT12, SSBP2, MSX2, HOXC9, TNFRSF19, SPINT2, G0S2, ZSWIM5, IGFBP1, GPRC5B, HOOK1, MCTP2, PSMD5, SOX6, PTPRD, KCNK5, NKX2-5, SLC2A13, NID2, KCNK6, GABRB1, CLGN, NMB, GUCY1B1, UCHL1, RAMP1, TNFRSF8, GJB3, RNF180, JPH1, GAS6
